Paper: PMC8329233 (part 1 of 4)
Gene lists read by software from the paper's tables and supplementary files (Rummagene). Names were converted to human gene symbols, whatever the organism studied; row order is not kept.

Column: 41598_2021_95122_MOESM3_ESM.xlsx-Amacrine-gene
Caption: Supplementary Information 3
Genes (38): JPH4, TMEM59L, DNM1, CHN1, PAX6, ELAVL3, SV2A, MSMO1, APP, STMN3, CTSF, TUBB2A, GAD1, PCSK1N, SLC32A1, ATP1B1, SCG5, SNCB, DPYSL2, NOVA1, TSPAN7, NPDC1, CPLX3, SEZ6L2, MARCKSL1, SYT1, FDPS, MLLT11, RTN1, CELF4, PODXL2, RAB3A, TSC22D1, B4GAT1, PLD3, TAGLN3, DNER, NSG2

Column: 41598_2021_95122_MOESM3_ESM.xlsx-Astrocytes-gene
Caption: Supplementary Information 3
Genes (101): SERPING1, IGFBP2, ANXA1, PTGDS, NTRK2, TIMP1, GADD45B, JUNB, JUN, CST3, MT2A, SOX2, MGST1, TUBB2A, NGFR, MT1G, TUBB2B, VIM, MT1F, SERPINA5, RARRES2, RHOB, LAPTM4A, NDRG2, DUSP1, SLC22A17, HLA-B, HLA-A, METRN, SAT1, LITAF, BAALC, ANGPTL1, FABP7, ADIRF, COL9A3, AKAP12, ID4, IER2, HLA-C, CEBPD, MT1M, PRXL2A, IGFBP7, DNER, RASSF4, S100A10, CRYAB, LGALS1, SERPINB6, WIF1, GSN, CD9, CAV1, RASD1, SPARCL1, PTN, NDP, CLU, MT3, CYSTM1, S100A6, PCDH9, SOD3, RHOC, PSAP, S100A13, CHPF, GYPC, SLC1A3, S100A1, SERPINE2, TRH, TSPAN7, GPM6B, HEPN1, DDIT4, ATP1A2, CEBPB, GLUL, SRI, SCRG1, FXYD1, GFAP, CDC42EP4, B2M, DAD1, HES1, SCG3, TUBA1A, LGALS3, LGI4, MT1X, NUPR1, TSC22D4, PON2, PRDX6, MT1E, GPX3, ATP6V0E1, CRYM

Column: 41598_2021_95122_MOESM3_ESM.xlsx-Bipolar-gene
Caption: Supplementary Information 3
Genes (57): CAMK2B, VDAC1, NOVA1, TMEM215, ATP1A3, VAMP2, SPCS1, PRMT1, CPLX3, MAP4, IGF1, MT-ATP6, DST, LUC7L3, CHN2, MT-CYB, RGS16, TERF2IP, MT-ND1, SYT1, ATP2B1, SNCB, MT-CO3, MT-ND3, SNAP25, GNG13, STMN1, RAB3A, MAP7, ANK3, CADPS, SLC38A1, TRPM1, LRTM1, HPCA, CA10, TMEM176B, PCP4, USP11, CCNI, NME1, CALM1, APLP1, AANAT, GABRA1, MT-ND2, MT-ND5, MT-ND4, DBP, ATP6V1G2, PLXDC1, IGSF21, EFR3A, CLTB, TAX1BP1, ITM2C, SYP

Column: 41598_2021_95122_MOESM3_ESM.xlsx-Cone-gene
Caption: Supplementary Information 3
Genes (114): PDC, OCIAD2, DPCD, RPL7, FAIM, GUCA1C, BAG1, ENO2, METTL9, EEF1A1, H2AC25, NDUFB5, LBH, UQCC2, MAP6, COX7C, VTI1B, RS1, YBX1, NDUFB3, CNGB3, GTF2A2, CC2D2A, COX6A1, PLAAT1, COTL1, NME1, KIF9, ATP5MK, COX14, NDUFV2, NDUFB1, MRPS23, DHRS7, DZIP3, IFT22, COXFA4, RPS5, UQCRB, RPS20, NDUFA1, PDE6H, RPS16, SEPTIN4, PFDN5, DDX10, RPSA, RPS3, ATP5MF, ATP5PF, CHCHD10, SERPINF1, UQCR11, LYPLA1, TAFA3, RPL12, PCBP4, GNAT2, MAP1LC3B, SLC25A6, P3H3, GUCA1B, SMDT1, RPL4, TLCD3B, RPL14, UQCR10, CPLX4, UQCRH, TMEM14B, GUK1, CKB, MYL4, COX7B, ATP5MG, ATP5MJ, GNB3, PPA1, TSLIG1, RPL31, RPL6, PKM, AK2, RIIAD1, COX17, TMA7, RXRG, ATP5ME, KCNV2, RCVRN, SLIRP, ARR3, TULP1, SERF2, COX7A2, UQCRQ, DCAF1, RPL18A, COX5A, LNP1, MYL6, RPS7, MPP4, RAX2, GUCA1A, PRXL2A, RPS23, GNGT2, NDUFAB1, NDUFB2, RPLP0, PLEKHB1, COX20, ATP5PD

Column: 41598_2021_95122_MOESM3_ESM.xlsx-Endothelium-gene
Caption: Supplementary Information 3
Genes (254): WASF2, B2M, GPX1, MT2A, KLF2, EMP1, DUSP23, RAMP3, LAPTM4A, BSG, CFLAR, ANGPT2, ARL4A, ADGRF5, HLA-E, APP, INSR, RHOC, SLCO4A1, ARPC1B, TPM3, GNG11, NECTIN2, SLC3A2, RHOA, ICAM2, FLT1, RPS4X, CDH5, PLSCR1, NEDD9, IFITM1, CYSTM1, SEC14L1, EEF1D, CFH, PMAIP1, MYH9, BHLHE40, CD34, TACC1, TMEM88, FAM107A, CRIP2, PODXL, CLEC2B, VAMP5, RAC1, RAP1A, PARVB, ANXA2, TCIM, RALB, EPAS1, CAV2, RPS2, TNFSF10, ACVRL1, NHERF2, ANKRD37, CAV1, ARHGDIB, SPARCL1, TSC22D1, ID3, SLC7A5, RPS19, S100A16, MGST2, S100A13, PRXL2A, EMCN, SERF2, ZFP36, S100A6, CAVIN2, SDCBP, RPS18, GNG5, YBX3, IFI27, CLIC1, CD74, CARHSP1, FXYD5, TMSB10, IFITM2, GNAI2, IFI6, RAMP2, GIMAP7, HYAL2, CDC37, RPGR, SOX18, GADD45B, LMCD1, CCN2, A2M, HERPUD1, NFKBIA, PALMD, CAVIN1, STC1, CLDN5, ESAM, EFNA1, TXN, MYCT1, SPTBN1, ABCB1, BST2, MECOM, ITGB1, CYB5R3, RAB13, VSIR, UBC, ANXA3, TSC22D3, PECAM1, CD99, JUND, C1orf54, ADIRF, HLA-A, KLF4, RGCC, CFDP1, HLA-B, HEG1, GIMAP4, PTMA, PON2, TPM4, LSR, SAT1, VWF, SPARC, ABCG2, SYPL1, MYL12A, POMP, ACTB, LY6E, BCAM, DEPP1, TMEM123, ETS2, CDA, ARHGAP29, PSMB9, SWAP70, STOM, PLLP, CCDC85B, HOPX, IL32, GALNT18, PPFIBP1, TM4SF18, S100A10, EGR1, TMEM204, ADIPOR2, PLK2, LPAR6, APOLD1, MCL1, ANXA5, CLEC14A, RPS27L, NAMPT, IFI16, RNASE1, UPP1, TM4SF1, TGM2, JUNB, PNP, ID1, S100A11, ITIH5, MGLL, IFITM3, ISG15, CCN1, PPP1R15A, PERP, SPRY1, ADM, HLA-C, SRGN, RPS23, SRARP, CD59, CMTM8, LGALS3, RPS8, ACTN4, PTTG1IP, RPS6, PRSS23, HLA-DQB1, PFN1, LMNA, TCF4, PLPP1, PLAT, FLOT1, NPDC1, SPOCK2, JAM2, YWHAH, ENG, TMSB4X, KLF6, EGFL7, GSN, ITM2A, TIMP3, TAGLN2, RAB11A, ADGRL4, CYBA, SLC2A1, PSMB8, IER2, MSN, LMO2, MIDN, NR4A1, ADAMTS1, MYL12B, SOD2, HLA-DRB1, RPL10, SERTAD1, FKBP1A, SH3BGRL3, FOS, PDLIM1, CDKN1A, IGFBP7, SLC2A3, JUN, TPT1, ATP6V0E1, EMP2, RPS28, SOCS3, S1PR1, TJP1, KCTD12

Column: 41598_2021_95122_MOESM3_ESM.xlsx-Ganglion-gene
Caption: Supplementary Information 3
Genes (64): KLC1, SNCG, MAP4, MT-CO3, TUBA1A, MLLT11, MAP1A, TUBB2A, COX6C, LGALS1, SNAP25, HINT1, RTN1, PCP4, PPIA, NEFM, MAP1LC3B, HSP90AB1, NEFL, CEND1, PCSK1N, TMSB10, MDH1, MT-CO2, VDAC1, NRN1, CALM3, RAB3A, SNRPN, MGST3, KIF21A, YWHAB, DYNLT3, MAP1B, COX5A, VSNL1, UCHL1, PRDX5, NDRG4, TUBA1B, STMN2, TAGLN3, GNAS, EIF4A2, HSPA8, CPLX1, ALDOC, DSTN, STMN3, MT-CO1, ALDOA, BNIP3, GABARAPL1, PVALB, GOT1, PGK1, TUBB, LDHA, RTN3, LDHB, ATP1B1, MIF, PRPH, YWHAH

Column: 41598_2021_95122_MOESM3_ESM.xlsx-Horizontal-gene
Caption: Supplementary Information 3
Genes (98): TAGLN3, HPCAL1, H1-10, MGARP, CNTNAP2, CTSF, SLC22A17, CDC42EP4, ACSL3, B3GAT2, NDRG1, KIF3A, ATP6V1F, A2M, STMN2, HK1, GDI2, SESTD1, PSAP, PAK5, LGALS3BP, ASMTL, TCERG1L, NRSN1, BACH2, RETREG1, PFKM, HTRA1, LNP1, GRIA4, KCNK1, PCDH11Y, FAIM2, GAPDH, ALDOA, ZNF385D, SQLE, STMN4, GFRA2, SEPTIN4, PTN, P4HTM, GAS6, CXXC5, VAT1L, CTSD, ZEB2, PCSK1N, BASP1, ONECUT2, PPP2R5E, RORB, GPI, SOSTDC1, TUBB2A, TUBB2B, B4GAT1, SLC4A3, MT-CO1, PGK1, C1QL1, ATP1B1, NDRG4, YWHAQ, PAX6, SDHA, AKR1B1, NRIP3, CABP1, FEZ1, PVALB, EEF1A2, NAT16, SLC16A3, CRIP2, JPH4, APLP1, TBC1D16, RTN1, ONECUT1, PKM, TFAP2B, GNAS, TPM3, TMOD1, ANK2, NT5C3B, BNIP3, CELF4, SEPTIN7, CACNG3, KCNJ2, YWHAB, SYNPR, CALB1, CKB, PROX1, MAP1A

Column: 41598_2021_95122_MOESM3_ESM.xlsx-Microglia-gene
Caption: Supplementary Information 3
Genes (138): RPL10, GPX1, ZFP36, C1QB, HLA-E, HCST, EEF1A1, FCGR1A, TYROBP, CYBA, RPL26, ARHGDIB, RPS18, EEF1D, FTL, C1QA, EEF1B2, LYZ, RPL34, CD74, RPS21, HLA-DRB5, CCL3, RPL9, RPL37, HLA-C, CXCR4, RPL28, RPL12, SRGN, SAT1, HERPUD1, NPC2, RPL19, RPS3A, RPL41, TMSB10, RNASET2, CST3, RPS23, HLA-DPA1, RPL14, CD68, RPS29, RPS9, HLA-DQA2, RPL30, S100A11, CTSB, HLA-DMB, RPS27A, RPL35, RPLP2, TMSB4X, HLA-DMA, B2M, RPS3, RPL38, RPL31, PFN1, RPS8, ARPC3, RPL27, RPL18, PABPC1, RPL36A, RGS1, RPS4X, CEBPB, RPL5, LGALS1, RGS10, FTH1, RPS16, RPL7A, RPL23A, RPS2, TPT1, YWHAH, SDCBP, CTSS, RPS27, PSAP, CLIC1, RPS11, RPS10, HLA-DQA1, ALOX5AP, RAC1, FXYD5, HLA-B, VAMP8, FCER1G, RHOA, HLA-A, RPL11, HLA-DQB1, RPL18A, LST1, HLA-DPB1, RPS20, RPL23, CD14, RPL13, RPS17, C1orf162, RACK1, HLA-DRA, RPS28, HAMP, SERF2, AIF1, ACTB, RPS6, CEBPD, RPL39, SPP1, APOC1, RPS15A, RPL29, FCGR2A, HLA-DRB1, FCGR3A, CXCL16, MS4A6A, COMMD6, TREM2, C1QC, LAPTM5, RPS12, RPL10A, RPL32, ITGB2, RPLP1, RPS14, RPS19, UBA52, RPS24

Column: 41598_2021_95122_MOESM3_ESM.xlsx-Muller-gene
Caption: Supplementary Information 3
Genes (119): SEC11C, ANXA5, FRZB, DUSP1, APP, DDIT4, CEBPD, PRSS35, NENF, TTYH1, FABP7, TRH, COMMD6, PCSK2, DAPL1, SLC1A3, LGALS3, ACTB, CRABP1, NPC2, RGR, DKK3, MT1X, PPA1, SELENOP, MT1M, RHOC, MYL9, MT1E, GPM6A, MGARP, PAX6, RARRES2, MFF, VIM, TRDN, ALDH9A1, ADIRF, BTG2, SNX10, CDC42EP4, JUN, ACTG1, LAPTM4A, ID3, MT1G, ATP6V0E1, NDRG2, QDPR, S100A1, BASP1, POLR2L, TSC22D4, NNAT, GADD45B, RHOB, SLC2A1, GAPDH, PRDX6, FOS, ID4, RDH11, RTN4, GLUL, RPL30, SLN, NUDT4, HES1, SAT1, GATB, SPP1, TUBB2B, CP, TMEM258, AMD1, EEF1D, FXYD3, CSRP2, RASD1, GNG5, SNX3, PTGDS, MT1F, PTN, CNN3, CD9, MARCKSL1, RHEB, MT2A, ASPH, APOE, FTH1, DSTN, CA2, ATP1A1, PFN2, GPX3, RLBP1, RCN1, COXFA4L2, CRYM, F3, CRYAB, ASAH1, ID2, FTL, ENO1, JUNB, WIF1, RPL37, AK1, FABP5, GPR37, TF, SRP9, GPM6B, DBI, NUPR1, CLU

Column: 41598_2021_95122_MOESM3_ESM.xlsx-Rod-gene
Caption: Supplementary Information 3
Genes (76): PDE6A, MPP4, RPLP0, ROM1, DDC, PRDX1, ARL6IP5, MAP1B, EXOC6, ENO2, HMGB2, AHI1, CNGA1, LAPTM4B, RTBDN, NRL, ATF4, H4C3, GET1, GNGT1, HMGN1, TULP1, DDB1, CADM2, RDH12, RHO, PCBP4, EPB41L2, RCVRN, HSPA1A, AKAP9, SAG, CPLX4, CNGB1, SEPTIN4, PLEKHB1, YBX3, NTM, PDE6G, GNB3, DEFB119, PPP2R2B, PDC, ARL3, PRCD, REEP6, PRPH2, RBP3, FAIM, ALDOC, TMEM14B, RIMS2, GNB1, TUBB4B, GNAT1, TUBA1B, KCNV2, AIPL1, MCUR1, GUCA1A, YBX1, NEUROD1, IMPG1, MFGE8, HSP90AA1, RP1, NR2E3, CRX, ADD1, TTC39C, FAM161A, CLUL1, RDH8, ELOVL4, UNC119, PKM

Column: 41598_2021_95122_MOESM3_ESM.xlsx-Pericytes-gene
Caption: Supplementary Information 3
Genes (108): SPARC, H2AJ, PPP1R15A, MYL9, CPE, LMNA, RHOC, PTMA, GADD45B, CYSTM1, SELENOM, ANXA5, DSTN, IGFBP2, RHOA, MGP, EGR1, ACTB, RGS5, ARPC1A, CAV1, CD151, FOS, CLIC1, NBL1, HLA-B, TXNIP, MFGE8, MIF, CEBPD, SOD3, IGFBP4, ZFP36, IFITM2, GSN, JUN, RAC1, SMIM3, PPDPF, TMSB4X, PKIG, CD99, PTN, FILIP1L, SERPING1, ARHGAP29, HLA-C, SERF2, TPM1, COX4I2, NDRG2, POMP, C12orf57, FBLN1, CSRP2, LGALS1, IGFBP7, SH3BGRL, CYB5R3, CD59, EFHD1, RPS27L, YBX3, ADIRF, JUNB, AXL, HIGD1B, CST3, CAV2, TSC22D1, PPP1R14A, RHOB, IFITM3, ATP6V0E1, MYL6, MGLL, CALD1, GJA4, HSPB1, HLA-A, COX7A1, TAGLN, CNN3, SPARCL1, COL6A2, CEBPB, TIMP1, SRGN, COXFA4L2, GNG11, PFN1, PRKAR1A, ITGB1, EPS8, MYL12A, LAPTM4A, TMEM50A, NR2F2, PDGFRB, C11orf96, B2M, CD63, CD9, MYL12B, HES4, BCAM, LHFPL6, TPM2

Column: 41598_2021_95122_MOESM16_ESM.xlsx-Sheet1-gene
Caption: Supplementary Information 16
Genes (5): KLF2, HLA-DRB5, HLA-DMA, HLA-DRB1, HES4

Column: 41598_2021_95122_MOESM1_ESM.csv--Marker
Caption: Supplementary Information 1
Genes (203): TFAP2A, ONECUT1, SOX6, PDE6A, CRHBP, LY75, LBH, SLC5A7, GJD2, TBX2, GSG1, CNMD, RCVRN, ISL1, CDH9, SERPINI1, GNAT1, KCNJ8, FGF1, LCN1, NNAT, PCP2, DPP10, SOX9, ERBB4, PRKCA, RAB17, CASP7, IRX6, SCN1B, SYT2, COL12A1, LOXL2, AQP4, PRKAR2B, TNNT1, LPL, LMO4, AREG, SLIT2, TENM2, SNCG, KIF2A, NEFL, SCN1A, CHRNA3, EOMES, LRPPRC, RLBP1, POU4F2, OPN1LW, EBF3, TTR, SLITRK5, TFPI2, PRPH, GRM6, PCDH11X, IFI44L, VTN, CALB1, GRK7, AHI1, SHISA9, COL11A1, CNTFR, SLC1A3, BHLHE23, CX3CR1, RAMP3, PCDH17, PTGDS, NFIA, OTX2, NSG1, PDE6C, LHX3, HS3ST2, LHX9, ARR3, POU3F3, ELAVL3, PPP1R17, CHRNA2, HLA-DPB1, TPBG, HLA-DRA, FAT4, DOP1B, SLC17A8, CCK, OPN1SW, PECAM1, MYH4, KCNG4, GPR34, CNTNAP5, HTR3A, CCDC136, CHAT, VSTM2B, FKBP1B, PRDM13, GRIA3, WFDC2, THY1, MAF, MRPS30, FGF7, TACR3, PCDH10, CHRM2, VIM, IGFBP5, CPNE9, FBN1, GAD1, IGF1, TBR1, SLC6A9, SLC6A1, GAD2, TAC1, GFRA3, SLC17A6, FCGR1A, NRXN2, VIP, ONECUT2, GAP43, GBX2, GLRA1, CRYM, DNER, GUCA1C, GADD45G, TSHB, PDGFRA, RHO, OPN1MW, LIMA1, GATB, NXPH1, STX1B, ANGPT1, NETO1, RPH3A, QPCT, KCNA1, RRAD, VSX1, UPB1, CST3, IGFN1, GRIK1, RELN, FEZF2, GUCY1A1, SLC32A1, SCGN, KIRREL3, SLC35D3, GNGT2, KCNB2, PGP, VSX2, HCN1, CNTN5, NRL, TMOD1, NPTX1, LHX1, POU4F1, MEIS2, ALDH1L1, GFAP, VOPP1, MYLK, GNG7, SLC5A9, PCDH7, CABP5, FEZF1, RAMP1, WLS, PAX6, RXRG, HLA-DPA1, THRB, SLC1A2, SPON1, SLC12A1, SPP1, FUT4, PTPRZ1, NXPH2, FXYD6, CADM3, CA8, LRRTM1, GLUL, APOE, GNAT2

Column: 41598_2021_95122_MOESM17_ESM.xlsx-Amacrine_down-gene
Caption: Supplementary Information 17
Genes (9): SERPINA5, WIF1, S100A1, GFAP, MT3, TRH, SCG3, SCRG1, ANGPTL1

Column: 41598_2021_95122_MOESM17_ESM.xlsx-Bipolar_down-gene
Caption: Supplementary Information 17
Genes (11): CA10, LRTM1, GRM6, CHN2, GABRA1, CAMK2B, SLC38A1, TMEM215, NEUROD4, GSG1, CADPS

Column: 41598_2021_95122_MOESM17_ESM.xlsx-Cone_up-gene
Caption: Supplementary Information 17
Genes (7): UQCR10, NDUFB2, YBX1, NDUFB3, COX7C, BAG1, UQCR11

Column: 41598_2021_95122_MOESM17_ESM.xlsx-Cone_down-gene
Caption: Supplementary Information 17
Genes (20): MAP6, GUCA1A, GUK1, UQCRH, TMEM14B, MYL4, GNGT2, GNAT2, GNB3, OPN1LW, TAFA3, LBH, PLEKHB1, GUCA1C, UQCC2, RIIAD1, ARR3, PLAAT1, PDE6H, CPLX4

Column: 41598_2021_95122_MOESM17_ESM.xlsx-Endothelium_up-gene
Caption: Supplementary Information 17
Genes (33): S100A6, KLF4, MYL12A, EMCN, SOCS3, RNASE1, EMP2, IFITM2, ICAM2, TM4SF18, RGCC, PLAT, TMEM123, CLEC14A, GIMAP4, CFH, ETS2, GIMAP7, VWF, RAMP3, ABCB1, VAMP5, RAMP2, IL32, PRSS23, STOM, HLA-E, CCN2, ACVRL1, CARHSP1, ENG, TMEM88, CYP1B1

Column: 41598_2021_95122_MOESM17_ESM.xlsx-Endothelium_down-gene
Caption: Supplementary Information 17
Genes (32): PALMD, TAGLN2, CLDN5, BSG, PLK2, TSC22D1, ANGPT2, EPAS1, POMP, BHLHE40, FLT1, LSR, HOPX, SPRY1, SEC14L1, CRIP2, NEDD9, PON2, S100A10, ESAM, PERP, NFKBIA, PODXL, SLC2A3, FAM107A, JAM2, RAC1, HERPUD1, INSR, SOX17, ITM2A, PNP

Column: 41598_2021_95122_MOESM17_ESM.xlsx-Horizontal_up-gene
Caption: Supplementary Information 17
Genes (7): SOSTDC1, ZEB2, PTN, SEPTIN7, TBC1D16, TMOD1, CDC42EP4

Column: 41598_2021_95122_MOESM17_ESM.xlsx-Horizontal_down-gene
Caption: Supplementary Information 17
Genes (19): CXXC5, CALB1, RORB, GFRA2, SEPTIN4, NRSN1, B3GAT2, TNR, CACNG3, NAT16, ONECUT1, CNTNAP2, SLC4A3, ONECUT2, ANK2, LNP1, C1QL1, PVALB, PCDH11Y

Column: 41598_2021_95122_MOESM17_ESM.xlsx-Microglia_up-gene
Caption: Supplementary Information 17
Genes (15): ITGB2, MS4A7, C1QC, VSIG4, HLA-DRB5, MS4A6A, CD53, FCGR2A, TYROBP, MS4A4A, FCER1G, C1QA, C1QB, TYMP, GPR183

Column: 41598_2021_95122_MOESM17_ESM.xlsx-Microglia_down-gene
Caption: Supplementary Information 17
Genes (14): RNASET2, NPC2, HAMP, CXCR4, SGK1, HLA-DQA1, CCL3L3, TREM2, HLA-DPB1, HLA-DPA1, CXCL16, APOC1, RGS1, RPL36A

Column: 41598_2021_95122_MOESM17_ESM.xlsx-Muller_up-gene
Caption: Supplementary Information 17
Genes (7): DBI, ID2, RLBP1, PGM2, FABP5, RCN1, FRZB

Column: 41598_2021_95122_MOESM17_ESM.xlsx-Muller_down-gene
Caption: Supplementary Information 17
Genes (8): NPVF, CA2, DAPL1, RTN4, TF, GPR37, CRABP1, SLN

Column: 41598_2021_95122_MOESM17_ESM.xlsx-Pericytes_up-gene
Caption: Supplementary Information 17
Genes (7): FBLN1, TAGLN, TIMP1, CRISPLD2, BGN, MGP, COL6A2

Column: 41598_2021_95122_MOESM17_ESM.xlsx-Pericytes_down-gene
Caption: Supplementary Information 17
Genes (12): CPM, HIGD1B, HES4, LGALS1, PDGFRB, CD63, GPER1, NBL1, COXFA4L2, KCNJ8, EFHD1, SPARC

Column: 41598_2021_95122_MOESM17_ESM.xlsx-Rod_down-gene
Caption: Supplementary Information 17
Genes (23): PDE6A, SAG, RDH12, CNGA1, PDE6B, CLUL1, ELOVL4, NRL, RHO, PRPH2, ROM1, NR2E3, GNB1, DDC, CNGB1, PDE6G, RP1, KCNJ14, NEUROD1, REEP6, GNAT1, NTM, GNGT1

Column: 41598_2021_95122_MOESM15_ESM.xlsx-Endothelium_down-gene
Caption: Supplementary Information 15
Genes (10): SEC14L1, FKBP1A, PDLIM1, ADGRF5, CFDP1, EMCN, TSC22D1, DUSP5, INSR, POMP

Column: 41598_2021_95122_MOESM15_ESM.xlsx-Microglia_up-gene
Caption: Supplementary Information 15
Genes (5): CD74, FCGBP, HLA-DRA, HLA-DMB, HLA-DQA1

Column: 41598_2021_95122_MOESM15_ESM.xlsx-Microglia_down-gene
Caption: Supplementary Information 15
Genes (6): CD83, SGK1, NPC2, CTSS, C1orf162, CTSB

Column: 41598_2021_95122_MOESM15_ESM.xlsx-Pericytes_up-gene
Caption: Supplementary Information 15
Genes (5): FBLN1, BGN, LGALS1, GPER1, IGFBP7

Column: 41598_2021_95122_MOESM8_ESM.xlsx-BCOC03-gene
Caption: Supplementary Information 8
Genes (8): LDHA, HSPA1A, TF, GPX3, TUBB4B, RBP3, NME1, CPNE6

Column: 41598_2021_95122_MOESM8_ESM.xlsx-BCOC06-gene
Caption: Supplementary Information 8
Genes (8): HSPA1A, GPX3, TUBB4B, MT-ND4L, TUBB2B, MT-ND3, FBXO15, TF

Column: 41598_2021_95122_MOESM8_ESM.xlsx-BCOC07-gene
Caption: Supplementary Information 8
Genes (11): IER2, RBP1, MT-ND4L, TF, CALY, FOS, TUBB4B, GPX3, MT-ND3, HSPA1A, PDE6H

Column: 41598_2021_95122_MOESM8_ESM.xlsx-BCOC10-gene
Caption: Supplementary Information 8
Genes (28): HSPA1A, RSL24D1, DARS1, DNAJB1, MT-CO3, CXCL14, MT-ND4L, FOS, VSX1, MT-ND3, LDHA, DDIT3, HSPB1, GPX3, ATF4, TUBB4B, PFKP, BNIP3, NCOR2, CAMK2N1, ENO1, TF, MT-ND2, MT-CYB, VIM, MT-CO1, CRABP1, PLAAT3

Column: 41598_2021_95122_MOESM8_ESM.xlsx-BCOC12-gene
Caption: Supplementary Information 8
Genes (10): GPX3, B2M, HLA-A, CRYAB, HSPA1A, NTM, PCP4, TF, HLA-C, HLA-B

Column: 41598_2021_95122_MOESM8_ESM.xlsx-BCOC13-gene
Caption: Supplementary Information 8
Genes (16): GPX3, UBA52, SCG2, BNIP3L, PPP1R3E, TF, HSPA1A, TUBB4B, PPIG, CALY, MARCKS, CAMK2N1, COXFA4L2, MT-ND3, CLSTN3, TMEM176A

Column: 41598_2021_95122_MOESM8_ESM.xlsx-BCOF01-gene
Caption: Supplementary Information 8
Genes (15): TF, BHLHE41, NME1, LRTM1, MT-ND3, HSPB1, ANK3, MT-ND4L, TMSB4X, PLEKHB1, TULP1, PCP4, HSPA1A, RBP1, GPX3

Column: 41598_2021_95122_MOESM8_ESM.xlsx-BCOF04-gene
Caption: Supplementary Information 8
Genes (20): MT-ND3, HSPA1A, LDHA, DEFB119, LRRC38, GPX3, HINT1, TUBB4B, PLEKHB1, NME1, COX4I1, UQCRH, HSPB1, TUBA1B, COXFA4, CD63, MT-ND4L, TF, CALY, CRYAB

Column: 41598_2021_95122_MOESM8_ESM.xlsx-BCOF08-gene
Caption: Supplementary Information 8
Genes (34): TULP1, MT-ND3, NME1, RPL28, RBP3, RPS20, RPL5, RPL7A, RPS8, TUBB4B, VIM, RPS4X, RPS12, ANK3, TF, NENF, FTL, PCP4, HSPA1A, RPL10A, RPS14, RPL24, NOVA1, TUBA4A, LDHA, RPS18, RPL7, TUBA1B, KIRREL2, RPL12, CRYAB, HSPB1, CLU, GPX3

Column: 41598_2021_95122_MOESM8_ESM.xlsx-BCOF09-gene
Caption: Supplementary Information 8
Genes (16): NME1, MT-ND3, GPX3, TF, RTN4, FXYD6, FOS, TUBB4B, LDHA, HSPB1, NTM, RBP1, VIM, MT-ND4L, DUSP1, HSPA1A

Column: 41598_2021_95122_MOESM8_ESM.xlsx-BCOF11-gene
Caption: Supplementary Information 8
Genes (54): CIRBP, BEX1, GNG13, GPX4, PDCD5, NDUFS6, EDF1, UQCC2, COX4I1, BEX5, PDC, FTH1, COX8A, TF, QPCT, JPH4, TJP2, FOS, SPCS1, HSPB1, ATP5IF1, SPP1, C12orf57, PRDM8, RPL12, KCNH2, ACTB, NME1, COX6B1, CLK4, RPS9, NTM, CAMK2N1, NDUFA5, GSTP1, HSPA1A, COX7A2, FAU, COX6C, RPL7A, NENF, PTMA, RCVRN, MT-ND4L, NDUFB7, RPS15A, TUBB4B, PCMTD2, KRT222, EIF3K, RTRAF, PSMA4, HOPX, ATP5F1C

Column: 41598_2021_95122_MOESM8_ESM.xlsx-RBC02-gene
Caption: Supplementary Information 8
Genes (7): TF, JPT1, GPX3, MT-ND4L, ALDOC, HSPA1A, MT-ND3

Column: 41598_2021_95122_MOESM8_ESM.xlsx-RBC14-gene
Caption: Supplementary Information 8
Genes (10): MT-ND3, RTBDN, LDHA, RHO, NTM, B2M, NQO1, HSPA1A, CLUL1, IMPG1

Column: 41598_2021_95122_MOESM8_ESM.xlsx-RBC15-gene
Caption: Supplementary Information 8
Genes (9): CCN1, DYNLL1, AKAP12, SNCG, JUNB, ENO1, TRH, NUPR1, MT-ND3

Column: 41598_2021_95122_MOESM4_ESM.xlsx-Amacrine-gene
Caption: Supplementary Information 4
Genes (71): SRPK2, STMN4, IDI1, NDRG4, PLD3, KLC1, BEX4, PTN, STMN2, NOVA1, MTCH1, NSG2, THY1, NPDC1, UCHL1, SNCB, JPH4, TCF25, GNG3, RCN2, YWHAH, PAX6, DPYSL2, SCG5, ATP6V1G2, RTN3, DNM1, MORF4L2, CPLX3, CELF4, LMO4, SEZ6L2, GAD1, STMN3, SYNPR, YWHAB, CTSF, SYT1, BASP1, ATP1B1, CABP1, FEZ1, SNCA, MARCKSL1, PCSK1N, MLLT11, MARCKS, TAGLN3, FAIM2, BNIP3, RAB3A, RTN1, B4GAT1, FDPS, TMEM59L, DNER, TSC22D1, RNF187, TFAP2A, PODXL2, CEND1, ELAVL3, TUBB2A, CHN1, TSPAN7, CALM3, BMERB1, ATP6V0B, SLC32A1, NRXN2, SV2A

Column: 41598_2021_95122_MOESM4_ESM.xlsx-Astrocytes-gene
Caption: Supplementary Information 4
Genes (122): GPX3, S100A13, FCGRT, CRIP2, CYSTM1, ID4, MT3, PDPN, CNP, CD9, SCRG1, RARRES2, CEBPB, SERPING1, MBOAT2, PTN, CLU, SLC1A3, VWA1, PCDH9, CBR1, MT2A, SOX9, AQP4, MDK, HEPN1, NUPR1, PON2, CITED4, GADD45B, IGFBP5, GSTM3, HLA-B, GLUL, S100A6, SCG3, ADM, DNER, CST3, S100B, TMBIM1, SERPINB6, CHPF, KAZN, HLA-E, S100A1, C1R, TMEM205, LAPTM4A, SERPINE2, ATP1A2, ANGPTL1, NDP, FMOD, GFAP, OBSL1, SRI, CLIC1, B2M, HLA-C, NDRG2, IGFBP2, PLAAT3, MT1G, FXYD1, TUBB2B, ATP6V0E1, CEBPD, PRDX6, LGALS1, COL9A3, SERPINA5, VIM, GPRC5B, RASD1, SOD3, GAPDH, SAT1, SPARCL1, SPARC, PYCR2, AKAP12, PSAP, CAV1, GSN, RHOB, PMEPA1, CD99, CD44, S100A10, MGST1, TMSB10, NGFR, WIF1, SOX2, VEGFA, MT1X, CRYAB, GYPC, VKORC1, ADI1, DDIT4, RASSF4, MT1M, HES1, BAALC, HLA-A, RHOC, PTGDS, NOL3, JUN, METRN, NTRK2, HILPDA, PLP1, TSC22D4, TRH, LGI4, DUSP1, TUBA1A, PLPP3, IGFBP7

Column: 41598_2021_95122_MOESM4_ESM.xlsx-Bipolar-gene
Caption: Supplementary Information 4
Genes (52): LRTM1, SNAP25, CHN2, TMSB4X, AANAT, PRMT1, SLC38A1, ATP6V1G2, IGF1, TUBA4A, SYT1, ITM2C, MT-ND2, EFR3A, GNG13, TRPM1, CALM1, ATP1A3, SNCB, USP11, ATP2B1, SYP, CA10, MT-CYB, HPCA, CADPS, DBP, SERPINI1, PPP1CC, APLP1, CABP5, NME1, MAP4, CPLX3, TAX1BP1, CCDC136, VAMP2, SPCS1, MDH1, LUC7L3, TERF2IP, RAB3A, CCNI, STMN1, IGSF21, MAP7, VDAC1, CAMK2B, MT-ND1, CLTB, PCP4, TMEM215

Column: 41598_2021_95122_MOESM4_ESM.xlsx-Cone-gene
Caption: Supplementary Information 4
Genes (105): GNB3, COX14, DCAF1, KCNV2, PPA1, SMTN, COTL1, MAP1B, RS1, LYPLA1, CC2D2A, UBAP1L, COXFA4, PLA2G5, P3H3, PLEKHB1, H2AC25, DHRS7, TMEM14B, MLXIP, SIX6, SERPINF1, MPP4, RAB41, GNGT2, GUCA1B, CHCHD10, MEGF9, UQCR10, ACTC1, GNAT2, MPPED2, RABL3, ZNRF1, PLAAT1, DHRS11, NEDD4L, DZIP3, PCBP4, DPYSL3, PEX5L, AKAP9, NDUFB2, DST, RIIAD1, STRADB, YBX1, LBH, MYL4, TTR, ECI1, OPN1LW, BAG1, MT-ND4, AK2, FSD1L, GUCA1A, MATN2, UQCRH, RXRG, ATP5MC1, CKB, VOPP1, RTBDN, CREG1, MAP6, ARR3, SEPTIN4, SLC44A1, COX6A1, THRB, IMPG2, CPLX4, PGP, MRPL14, CNGB3, CALB1, CDHR1, SLC24A2, GRK7, TULP1, STK24, UQCRQ, SLC39A5, PDE6H, TAFA3, DDX10, SLC6A6, ANKRD33B, CHRNA3, LRATD2, NME1, PDC, PARP1, MAP2, MT-CO2, GUK1, PRXL2A, MYL6, TLCD3B, FRMD3, GUCA1C, NDUFV2, ADIPOR1, UQCC2

Column: 41598_2021_95122_MOESM4_ESM.xlsx-Endothelium-gene
Caption: Supplementary Information 4
Genes (239): MYH9, TSC22D3, FXYD5, RPS8, RHOB, CYSTM1, ARPC5L, RPL10, SRARP, NOTCH4, SWAP70, ACTN4, SPRY1, CAV2, EMP2, BAX, TSPAN14, ITIH5, MTRF1L, MT2A, ARHGAP29, CLDN5, SH3BGRL3, GNAI2, APOLD1, SOCS3, REEP3, ADGRF5, ARL4A, S100A16, UPP1, MGST2, RPS4X, CARHSP1, CFLAR, HYAL2, PON2, PTTG1IP, RPGR, CLIC1, STOM, MSN, PPP1R15A, TJP1, LGALS3, SPTBN1, C1orf54, PLPP1, BHLHE40, CD9, CLIC4, HLA-DRB5, RBM17, IFI6, MECOM, CFH, GIMAP7, RPS6, CFDP1, NPDC1, SPARCL1, VAMP5, IFITM3, LPAR6, GPX1, MYL12A, SOD2, ADGRL4, SAT1, WASF2, CLEC14A, TCF4, PLLP, LMNA, CAVIN2, GSN, PODXL, CCDC50, JUND, SOX17, IFITM2, HLA-C, NHERF2, TM4SF18, LMO2, CYP1B1, DEPP1, ARPC1B, TGM2, ARPC3, PLAT, SRGN, B2M, PPP1R14A, CRIP2, ACVRL1, RHOC, TINAGL1, HLA-E, IFI27, VWF, CDKN1A, RAMP2, DUSP23, SPARC, ESAM, TMSB4X, PFN1, JAM2, CALD1, KLF4, SDCBP, ANGPT2, ANXA2, RPS2, HOPX, SERTAD1, TMSB10, HLA-DPA1, HLA-A, ZFP36, RAC1, ISG20, PLSCR1, PPFIBP1, YBX3, PECAM1, ID1, CD74, ICAM2, CTNNB1, EPAS1, TM4SF1, NFKBIA, S100A6, GNG11, KLF2, POMP, RPS18, TSC22D1, CD99, ITGB1, HLA-DRB1, EFNA1, MCL1, EGFL7, PRSS23, SPOCK2, FOSL2, CDC37, HLA-DQB1, ISG15, RGCC, EMCN, SLC2A3, S100A11, CAVIN1, ETS2, TACC1, RNASE1, TPM1, TMEM123, TMEM88, FKBP1A, CLEC2B, CDA, TPM3, BCAM, SLC2A1, LSR, SLC7A5, CCNL1, INSR, FLT1, PALMD, UBE2J1, UBC, RPL12, CCN2, TMOD3, DUSP5, NRN1, FAM107A, TAGLN2, A2M, PERP, CD34, MGLL, TPT1, HLA-B, RPS27L, ARPC2, ITM2A, NES, EGR1, CD59, YWHAH, BST2, S1PR1, ARHGDIB, HERPUD1, BSG, PSMB8, ANXA3, RAB13, KLF6, IL32, PNP, RPS23, HEG1, S100A13, SLCO4A1, CYBA, EEF1D, GALNT18, TIMP3, JUNB, CMTM8, SOX18, NECTIN2, TCIM, ADAMTS1, PSMB9, NR4A1, TPM4, GIMAP4, RAMP3, S100A10, SEC14L1, IGFBP7, MIDN, STC1, LY6E, NEDD9, RPS19, SERF2, PDLIM1, ABCG2, ADM

Column: 41598_2021_95122_MOESM4_ESM.xlsx-Ganglion-gene
Caption: Supplementary Information 4
Genes (49): FBXO2, TUBA1B, MICOS13, YWHAH, MAP1A, TUBA1A, CPLX1, NSG1, DYNC1H1, NEFM, PCP4, MLLT11, UCHL1, GNG3, GNAS, ANXA6, NDRG4, TUBB2A, HSPA8, NEFH, MT-CO1, FABP3, MT-CO2, PVALB, RTN1, ACOT7, VSNL1, ANXA2, EIF4A2, NRN1, TMSB10, ALDOC, STMN2, RXRG, MAP1B, CALM3, STMN3, THY1, S100A10, NEFL, PCSK1N, LGALS1, CEND1, MT-CO3, SNCG, ATP1B1, SNAP25, TAGLN3, PIN1

Column: 41598_2021_95122_MOESM4_ESM.xlsx-Horizontal-gene
Caption: Supplementary Information 4
Genes (105): CELF4, GRIA4, SLC22A17, TPM3, P4HTM, RORB, MAP1A, FAIM2, CNTNAP2, PCDH11Y, GAS6, AKR1B1, PPP2R5E, RETREG1, PGK1, ZEB2, CABP1, ATP6V1F, ZNF385D, BNIP3, HPCAL1, TCERG1L, PROX1, TFAP2B, CTSF, TAGLN3, PKD2L1, HTRA1, PLEKHA3, ALDOC, ACSL3, YWHAQ, TMOD1, SDHA, PCSK1N, MTCH1, VAT1L, ONECUT2, C1QL1, LPL, CACNG3, PAK5, JPH4, LNP1, SNRPN, ANK2, GDI2, SLC16A3, A2M, KIF3A, H1-10, SEPTIN4, NTRK2, PKM, STMN4, UCHL1, MAGED2, GAPDH, B4GAT1, B3GAT2, NDRG4, CKB, BASP1, RTN1, VDAC1, NDFIP1, GNAS, CXXC5, MGARP, NRIP3, SLC4A3, ONECUT1, SYBU, NDRG1, GPI, TBC1D16, ATP1B1, MACROH2A1, SYNPR, STMN2, PAX6, CALB1, BEX4, EEF1A2, STMN3, TUBB2B, APLP1, FEZ1, TUBB2A, MTUS1, PVALB, TNR, YWHAB, SIX3, SEPTIN7, SQLE, NT5C3B, JARID2, HK1, PTN, PDHB, ALDOA, CDC42EP4, ASMTL, NRSN1

Column: 41598_2021_95122_MOESM4_ESM.xlsx-Microglia-gene
Caption: Supplementary Information 4
Genes (126): FCGR3A, PFN1, KLF6, ZFP36L1, CCL4, TYMP, C1QA, FTL, MS4A7, SRGN, C1QB, HLA-DPA1, SERPINA1, AKR1B1, HLA-E, HERPUD1, CYBA, OLR1, CEBPD, FCGBP, FCGR2A, MS4A6A, FCER1G, RPL39, TREM2, NPC2, C1orf162, RPL18A, RPS18, RPLP2, C1QC, RPL36A, S100A11, CEBPB, GPX1, ARPC3, TMSB4X, GPR183, HAMP, HLA-DMA, HLA-DRB1, CD37, VSIR, HLA-A, YWHAH, HCLS1, TSPO, VAMP8, ARHGDIB, SLC11A1, RGS1, HLA-DMB, APOC1, RPL19, RPS21, HLA-DRB5, LYZ, CD53, RPS2, CD14, C3AR1, ACTB, B2M, CTSB, RPL12, FCGR1A, VSIG4, SGK1, MCL1, LSP1, HLA-C, RPS23, CD68, UBA52, TYROBP, ZFP36, ALOX5AP, FCGRT, RAC1, CD74, EEF1B2, MAFB, ITGB2, HLA-DQA2, RGS10, RNASE6, CST3, FXYD5, SAT1, CCL3, LY86, CLIC1, APOE, RPS19, HLA-DQA1, HCST, CD163, CCL3L3, RHOB, RPL10, CXCR4, S100A4, CXCL16, LGALS1, SEC11A, SPP1, RPL30, PABPC1, LST1, SDCBP, BST2, LAPTM5, CTSS, RPL37, HLA-B, HLA-DPB1, TMSB10, HLA-DRA, AIF1, ZFP36L2, COTL1, RNASET2, HLA-DQB1, GRN, TPT1, PSAP

Column: 41598_2021_95122_MOESM4_ESM.xlsx-Muller-gene
Caption: Supplementary Information 4
Genes (130): FXYD6, ID4, PLAAT3, DKK3, TTYH1, TF, NDRG2, PAX6, EGR1, RPL37, RPL30, RPLP2, DAPL1, CAV1, CA2, CCN1, NENF, CNN3, WIF1, MYL9, GATB, FRZB, QDPR, PCSK2, LGALS1, LGALS3, IER2, CRABP1, METRN, FOS, IFITM3, RTN4, ASAH1, SELENOP, ALDH9A1, TRDN, MT1G, STAC2, CSRP2, RGR, SRI, PRSS35, ENO1, DDIT4, F3, PTN, RARRES2, MGARP, ZFP36, NPC2, LAPTM4A, JUNB, GADD45B, RHEB, AKAP12, RASD1, NGFR, COXFA4L2, GLUL, ESPN, GOLIM4, NUDT4, VIM, BTG2, GPM6A, CP, JUN, DBI, DUSP1, HES1, HOPX, TUBB2B, CYSTM1, TECR, APOE, RCN1, BASP1, ANXA5, GPR37, OAF, SRP9, PTGDS, S100A13, SOX2, SNX10, MT2A, FABP7, EEF1D, MT1F, SLC2A1, RPL7, ADIRF, MT1X, CEBPD, ATP6V0E1, ADD3, APP, CD9, SLC1A3, ID3, CDC42EP4, MT3, MT1M, LIX1, ACTB, ID2, GNG5, ACTG1, RLBP1, TMEM258, HES4, GPX3, PRDX6, CRYAB, TSC22D4, C1QTNF3, RGS16, MARCKSL1, SPP1, FXYD3, FXYD1, ABHD12B, RDH11, MT1E, SAT1, RHOC, GPM6B, CRYM, LITAF, CLU

Column: 41598_2021_95122_MOESM4_ESM.xlsx-Rod-gene
Caption: Supplementary Information 4
Genes (83): GNAT1, GPR137B, RTBDN, MCUR1, SEPTIN4, GUCA1A, MFGE8, RS1, RDH12, IMPG1, EXOC6, PDE6A, CHCHD10, CPLX4, RP1, TTC39C, TUBA1B, GSKIP, PRCD, SAG, ENO2, SELENOK, FAIM, ATF4, AHI1, GNB1, RCVRN, RPL26, ELOVL4, AIPL1, CLUL1, PDC, HSP90AA1, NEUROD1, GNGT1, NR2E3, CNGA1, DDC, REEP6, POLE4, DTNBP1, PCBP4, UBXN4, PLEKHB1, PTP4A3, DEFB119, HNRNPF, RHO, PDE6G, PRPH2, CNGB1, CRX, YBX3, RBP3, MPP4, NTM, CADM2, ADD1, DAXX, LAPTM4B, PRDX1, SLC25A6, TULP1, TLCD3B, HMGB2, GET1, PPP2R2B, EPB41L2, HPRT1, HMGN1, AKAP9, ARL4D, FAM161A, MAP1B, UNC119, ROM1, KCNV2, NRL, RIMS2, RDH8, ALDOC, RPLP0, YBX1

Column: 41598_2021_95122_MOESM4_ESM.xlsx-Pericytes-gene
Caption: Supplementary Information 4
Genes (121): NBL1, PFN1, RBPMS, CEBPD, CAV2, ARPC5, SELENOM, SRGN, ACTB, IGFBP4, ITGB1, GSN, JUN, RPS27L, TSC22D1, PPP1R14A, TPM2, CAVIN1, SERF2, CD9, SH3BGRL, TIMP3, CRISPLD2, PDGFRB, A2M, STOM, KLF6, FLNA, FBLN1, ADIRF, CD99, ISYNA1, DSTN, DLC1, FOS, CYSTM1, CEBPB, EFHD1, HLA-B, TIMP1, ZFP36, COXFA4L2, RHOB, CD151, HSPB1, TMEM50A, COX7A1, TINAGL1, BST2, JUNB, BGN, SNCG, S100A11, NR2F2, COX4I2, HLA-A, S100A6, SPARC, IGFBP7, GJA4, SOD3, ATP6V0E1, HIGD1B, TMSB10, HES4, ARID5B, COL18A1, HLA-C, MYL12A, MGP, SMIM3, CPM, MYL9, LAPTM4A, ZFP36L1, IGFBP2, RGS5, H2AJ, TPM1, MFGE8, NR4A1, TSC22D3, TACC1, TAGLN, RHOA, ATP1B3, TXNIP, GNG11, ANXA5, IFITM3, AXL, SERPING1, FILIP1L, C11orf96, TMSB4X, CAV1, IFITM2, ACTA2, LHFPL6, SMOC2, LGALS1, CD59, B2M, CNN3, CYB5R3, CCN2, SPARCL1, ARHGDIB, GPER1, CLIC1, ARPC1A, EPS8, ARHGAP29, LMNA, CPE, FHL2, MGLL, CD63, CALD1, TPPP3, BCAM

Column: 41598_2021_95122_MOESM2_ESM.xlsx-Amacrine-gene
Caption: Supplementary Information 2
Genes (66): FDPS, ELAVL3, TFAP2A, FAIM2, JPH4, SYNPR, BASP1, YWHAH, SYT1, BMERB1, SEZ6L2, SCG5, MARCKSL1, IDI1, MORF4L2, DPYSL2, PODXL2, CHN1, CEND1, MLLT11, CTSF, STMN4, B4GAT1, KLC1, STMN2, TUBB2A, ATP6V1G2, RCN2, BEX4, ATP6V0B, NPDC1, SLC32A1, GAD1, STMN3, SNCB, RAB3A, GNG3, CELF4, RTN3, PCSK1N, RNF187, PTN, SRPK2, MARCKS, DNER, PAX6, CPLX3, ATP1B1, PLD3, THY1, TCF25, NSG2, TSPAN7, UCHL1, LMO4, DNM1, TSC22D1, BNIP3, TAGLN3, RTN1, MTCH1, YWHAB, NDRG4, TMEM59L, SV2A, CALM3
